Paper: PMC4424374
Gene lists read by software from the paper's tables and supplementary files (Rummagene). Names were converted to human gene symbols, whatever the organism studied; row order is not kept.

Column: 439_2015_Article_1536.nxml--SPG_no
Caption: morphogenesis, microtubule dynamics and transport, mitochondrial quality control, lipid metabolism and endosomal/lysosomal functions (Table **3**)  Functions of the proteins encoded by the genes involved in hereditary spastic paraplegiaSPG1SPG2SPG3SPG3ASPG4SPG5/SPG5ASPG6SPG7SPG8SPG10SPG11SPG12SPG13SPG15SPG17SPG18SPG20SPG21SPG22SPG26SPG28SPG30SPG31SPG33SPG35SPG39SPG42SPG43SPG44SPG46SPG47SPG48SPG49a (denoted SPG56a by OMIM)SPG50SPG51SPG52SPG53SPG54SPG55SPG56aSPG57SPG58SPG59SPG60SPG61SPG62SPG63SPG64SPG65SPG66SPG67SPG68SPG69SPG70SPG71SPG72No SPGNo SPG (denoted SPG49a by OMIM)
Genes (51): CYP2U1, BSCL2, HSPD1, NT5C2, WASHC5, B4GALNT1, L1CAM, SLC33A1, SPAST, FLRT1, AP5Z1, ARSI, KIF5A, DDHD1, USP8, GJC2, SPG11, AMPD2, SPG7, ERLIN1, ERLIN2, WDR48, MTRFR, PGAP1, AP4M1, SPART, RAB3GAP2, SPG21, ENTPD1, VPS37A, PNPLA6, ZFYVE27, FA2H, REEP2, TFG, AP4B1, C19orf12, KIF1A, PLP1, KIF1C, AP4S1, MARS1, REEP1, ARL6IP1, ZFYVE26, DDHD2, ZFR, NIPA1, RTN2, GBA2, AP4E1
